Paper: PMC11110679
Source: Rummagene, which extracts columns of genes from supplementary tables. Genes are given as human symbols even where the study used another organism, and not in the table's order.

Column: fvets-11-1374794.nxml-Table_1-Gene
Genes (8): ATP6V1B2, FOXP2, ADGRF5, TRPM2, GABRA3, SLC26A4, SOX4, KCNC3
